Paper: PMC8360207
Gene lists read by software from the paper's tables and supplementary files (Rummagene). Names were converted to human gene symbols, whatever the organism studied; row order is not kept.

Column: JIMD-44-879-s006.docx-0-Table_S8_Sequence_of_peptide_standards
Caption: Table S8. Sequence of peptide standards  Click here for additional data file
Genes (8): ANGPTL3, G6PC1, ANGPTL4, APOC1, MTTP, APOC3, TM6SF2, APOC2
